Paper: PMC7780018
Gene lists read by software from the paper's tables and supplementary files (Rummagene). Names were converted to human gene symbols, whatever the organism studied; row order is not kept.

Column: CAS-112-117-s003.xlsx-Table_S2-Table_S2_List_of_primers_for_qRT-PCR
Caption: (Vazyme) according to the manufacturer’s instructions. All the primer pairs are shown in Table **S1**  Table S1‐S4  Click here for additional data file
Genes (14): ADAM8, CD276, CDH1, CLDN3, GNA12, LAMA5, PLEKHA7, PPM1F, RAB11A, SNAI1, TGM2, TIMP2, VEGFA, WNT4
